Paper: PMC2810854
Source: Rummagene, which extracts columns of genes from supplementary tables. Genes are given as human symbols even where the study used another organism, and not in the table's order.

Column: v1.xml-Table_1-Cytokine; v1.xml-Table_2-Gene
Genes (6): COL1A2, COL3A1, GAPDH, HAS2, PDGFB, PTEN
